Source: Rummagene, which extracts columns of genes from supplementary tables. Genes are given as human symbols even where the study used another organism, and not in the table's order.

Genes (7): ERBB2 JAK2 NANOG POU5F1 SOX2 SRC STAT3
Column: main.nxml--Primer
Caption: described previously.13 The sequences of the primers used in this study were shown in **Table 1**  Primers used for qPCRNANOGOCT4SOX2JAK2STAT3RasHER2SRCC-Sis18S

Paper: PMC8025197
